Gene lists read by software from the paper's tables and supplementary files (Rummagene). Names were converted to human gene symbols, whatever the organism studied; row order is not kept.

Genes (47): ACOT9, ANXA1, ATAD1, ATP1B1, ATP2B1, ATP5F1A, ATP5F1C, CANX, CCDC51, CPS1, DDX5, EMC1, GLG1, GRAMD1B, GSN, HSP90B1, HSPA1A, IMMT, IQGAP1, LMAN1, MPZL1, MYH10, MYH9, MYL12A, NDUFS2, PKM, PTPN1, PTPRJ, RAB14, RAB2A, RAB5C, RAP1B, RBM4, RELL1, SEC31A, SLC3A2, SPTAN1, SRP54, STOM, SUN2, TGM2, TMEM245, TMPO, TOMM70, TPM4, VDAC2, VIM
Column: oncotarget-09-23334.nxml--Gene
Caption: for a histidine six-tagged PTPRJ, was used to infect recipient A549 cells as described [**1**]  List of significantly enriched proteins in PTPRJ-His6 pull-down with respect of the control experimentATP2B1ACOT9PTPRJVDAC2MPZL1TPM4TMEM245RAB2ASUN2GRAMD1BNDUFS2TMPOATAD1DDX5RAP1BRELL1CCDC51EMC1RBM4RAB5CRAB14MYH10ANXA1GLG1PTPN1PKMTOMM70ALMAN1TGM2SRP54IQGAP1STOMMYH9HSP90B1SLC3A2GSNHSPA1AATP1B1ATP5C1SEC31ACANXSPTAN1VIMATP5A1MYL12ACPS1IMMT

Genes (693): AARS1, ABCF2, ABR, ABTB3, ACOT9, ACP1, ACSL3, ACTB, ACTG2, ACTN1, ADAM10, ADISSP, AFG3L2, AGPS, AGRN, AHCYL2, AHSA1, AIMP2, AK4, ALB, ALDH1A1, ALDH1B1, ALDH2, ALDH3A1, ALDH3A2, ANXA1, ANXA2, AP1M1, AP2B1, APEX1, APMAP, APRT, ARF3, ARF4, ARF5, ARFGEF1, ARHGAP17, ARHGEF7, ASNSD1, ASPH, ATAD1, ATAD3B, ATL3, ATP1A1, ATP1B1, ATP2A2, ATP2B1, ATP5F1A, ATP5F1B, ATP5F1C, ATP5F1D, ATP5PB, ATP5PO, BAG2, BAIAP2L1, BCAP31, BLVRB, BMPER, BOP1, BSG, BUB3, C1QBP, CAD, CALM1, CALU, CAND1, CANX, CARHSP1, CAT, CAVIN1, CBL, CCDC51, CCNT1, CCT2, CCT3, CCT4, CCT5, CCT6A, CCT7, CDC42, CEP85, CFL1, CHCHD3, CHD1, CHERP, CHORDC1, CHP1, CISD1, CKAP4, CKAP5, CLTA, CLTC, CNBP, CNN2, CNP, COL4A1, COLGALT1, COPA, COPB1, COPB2, COPG1, COX4I1, CPS1, CPSF7, CPT1A, CSDE1, CSE1L, CSNK2A1, CSRP1, CTNNB1, CTNND1, CTPS1, CTSB, CTTN, CYB5A, CYC1, DARS1, DARS2, DCD, DDB1, DDB2, DDOST, DDX1, DDX17, DDX21, DDX24, DDX39A, DDX3X, DDX46, DDX5, DDX6, DEK, DHRS7, DHX15, DHX9, DIS3, DLD, DNAJA1, DNAJA2, DNAJA3, DNAJB11, DNAJB12, DNAJC10, DNAJC7, DNAJC9, DRG1, DSC1, DSG1, DSP, DSTN, DYNC1H1, EDF1, EEF1A1, EEF1B2, EEF1G, EEF2, EFTUD2, EGFR, EHD1, EHD2, EIF3A, EIF3C, EIF4A1, EIF4A3, EIF4G1, EIF5A, EIF5B, ELAVL1, EMC1, EMC8, ENO1, EP300, EPB41L1, EPRS1, EPS8L2, ERMP1, ERP44, ESYT2, ETFA, F5, FAM120A, FARSA, FAS, FDXR, FECH, FGB, FHL2, FLG2, FLNA, FLNB, FLOT1, FLOT2, FMC1-LUC7L2, FN3KRP, FUBP1, FUBP3, FUS, FUT8, FXR1, G6PD, GALE, GALK1, GAPDH, GART, GCLM, GFPT1, GIT1, GLG1, GLUD1, GMDS, GMPS, GNA13, GNAI2, GNAI3, GNAS, GNB1, GOLGA3, GOLGB1, GPD1L, GRAMD1B, GSN, GSPT1, GSTK1, H2AC12, H2BC12, H3-3B, H4C1, HDLBP, HK1, HKDC1, HNRNPA1, HNRNPH1, HNRNPK, HNRNPLL, HNRNPM, HNRNPU, HNRNPUL1, HRNR, HSD17B10, HSD17B4, HSDL2, HSP90AA1, HSP90AB1, HSP90B1, HSPA1A, HSPA5, HSPA8, HSPA9, HSPB1, HSPD1, HSPG2, HUWE1, IARS1, IARS2, IDH1, IDH2, IDH3A, IDH3B, IGF2BP1, IGF2R, IMMT, IMPDH2, IQGAP1, ISG20, ITGB4, JUP, KARS1, KDM3B, KHDRBS1, KIF5B, KLC1, KLC4, KPNB1, KRT1, KRT10, KRT14, KRT16, KRT17, KRT18, KRT2, KRT5, KRT7, KRT8, KRT81, KRT9, L2HGDH, LAMA1, LAMA5, LAMB1, LAMB2, LAMC1, LANCL2, LAP3, LARP1, LARS1, LGALS1, LIMS1, LMAN1, LMNA, LRBA, LRCH1, LRPPRC, LRRC59, LUZP1, MAGT1, MANF, MAPK1, MATR3, MCAT, MCM2, MCM3, MCM5, MCM6, MECP2, MFN1, MID1, MPZL1, MRPL20, MRPL21, MRPL30, MRPL37, MRPL44, MRPL49, MRPL50, MRPL57, MRPL58, MRPS12, MRPS22, MRPS25, MRPS27, MRPS7, MRPS9, MTHFD1, MYBBP1A, MYH10, MYH9, MYL12A, MYL6, MYO18A, MYO1B, MYO1C, MYO1E, MYOF, NAMPT, NAP1L1, NDRG1, NDUFA10, NDUFA2, NDUFA5, NDUFA7, NDUFA9, NDUFB10, NDUFB3, NDUFB6, NDUFB7, NDUFS1, NDUFS2, NDUFS3, NDUFS6, NDUFV1, NDUFV2, NFKB2, NFX1, NFXL1, NHERF1, NHERF2, NID1, NID2, NKRF, NONO, NPM1, NQO1, NRP1, NSUN2, NUDCD1, NUFIP2, NUP88, OAS3, OAT, OCIAD2, OPA1, OSBPL3, OSBPL9, OTUB1, PACSIN2, PALLD, PC, PCBP1, PCBP2, PDHA1, PDHB, PDHX, PDIA3, PDLIM5, PDLIM7, PDS5A, PECR, PFKP, PGAM5, PHB1, PHB2, PHGDH, PIP4K2A, PIP4P1, PKM, PLCB3, PLEC, PLOD2, POF1B, POLR3D, PON2, PPA1, PPM1G, PPP2R1A, PPP2R2A, PRDX1, PRDX3, PREB, PRKAA1, PRKAB2, PRKAG1, PRKDC, PRKRA, PRMT1, PRPF40A, PRPF40B, PRPF8, PRPS1, PSMC1, PSMC2, PSMC3, PSMC4, PSMC5, PSMC6, PSMD1, PSMD11, PSMD13, PSMD2, PSMD4, PSMD7, PSPC1, PTCD3, PTGES2, PTPN1, PTPRJ, PTRH2, PUM2, PUS1, PYCR2, PYGB, QSOX2, QTRT2, RAB10, RAB11B, RAB14, RAB21, RAB2A, RAB34, RAB5C, RAB8A, RACK1, RAN, RAP1B, RARS1, RBM25, RBM4, RCC2, RCN1, RDH11, RELL1, RHOA, RHOG, RHOT1, RNH1, ROCK1, ROCK2, RPL10, RPL10A, RPL11, RPL12, RPL13, RPL13A, RPL14, RPL15, RPL17, RPL18, RPL18A, RPL19, RPL23, RPL23A, RPL27, RPL27A, RPL28, RPL3, RPL30, RPL31, RPL34, RPL35, RPL36A, RPL37A, RPL4, RPL5, RPL6, RPL7, RPL7A, RPL8, RPLP0, RPLP2, RPN1, RPN2, RPS10, RPS11, RPS12, RPS13, RPS14, RPS15, RPS15A, RPS16, RPS17, RPS18, RPS19, RPS2, RPS20, RPS25, RPS27, RPS27L, RPS28, RPS3, RPS3A, RPS4X, RPS5, RPS6, RPS6KA3, RPS7, RPS8, RPS9, RPSA, RRAS, RRBP1, RTCB, RTRAF, RUVBL1, RUVBL2, S100A10, S100P, SARS2, SBSN, SCLY, SDF2L1, SDF4, SDHA, SEC13, SEC23A, SEC23B, SEC24C, SEC31A, SEC62, SEC63, SERPINH1, SF1, SF3A3, SF3B1, SF3B2, SF3B3, SFPQ, SFXN1, SKP1, SLC12A2, SLC25A1, SLC25A3, SLC25A5, SLC3A2, SLC4A7, SLIRP, SMAD3, SMAD4, SMARCA5, SMC1A, SMC2, SMC3, SMC4, SND1, SNRNP200, SNX6, SPARC, SPATS2L, SPTAN1, SPTBN1, SPTLC1, SRC, SRP14, SRP54, SRP68, SRP72, SRPRB, SRRT, SRSF3, STAT1, STIM1, STOM, STXBP2, STXBP3, SUN2, TACO1, TAOK1, TARDBP, TBC1D4, TBK1, TBL2, TCERG1, TECR, TGM2, TIMM44, TJAP1, TJP1, TKT, TLN1, TMED3, TMEM245, TMEM65, TMLHE, TMPO, TNPO1, TNS3, TOMM40, TOMM70, TOR1AIP2, TOR1B, TPM1, TPM4, TRAF2, TRAP1, TRIM25, TRIM28, TRIM47, TRMT10C, TRMT112, TSG101, TSLIG3A, TSLIG3B, TUBA1B, TUBA4A, TUBB, TUBB3, TUFM, TWF1, TXLNA, TXLNG, TXN, TXNDC5, U2AF1, U2SURP, UBA1, UBB, UBR4, UCHL1, UCHL5, UGDH, UGT1A6, UPF1, UQCRC1, UQCRC2, UQCRFS1, UQCRH, USO1, USP14, USP15, USP7, USP8, VARS1, VAT1, VDAC2, VDAC3, VIM, WARS2, WDFY1, WDR1, WDR11, WDR12, WDR48, YARS1, YTHDF2, YWHAG, YWHAQ, YWHAZ, YY1, ZBTB7B, ZC3HAV1, ZCCHC3, ZFPL1, ZFYVE1, ZNF768, ZNF787
Column: oncotarget-09-23334-s002.xls-All_proteins-Unnamed_3
Caption: spectrometry (Figure 1). A large number of proteins were identified (699), as listed in **Supplementary Table 1**

Paper: PMC5955124
